Paper: PMC10090553
Gene lists read by software from the paper's tables and supplementary files (Rummagene). Names were converted to human gene symbols, whatever the organism studied; row order is not kept.

Column: Table_1.xlsx-ST2-Supplementary_Table_2_Genes_significantly_correlated_to_RET_dependency_in_46_SCN_HI_Cell_Lines
Caption: there was no difference in dependency between SCN LO vs SCN HI groups ( **Supplementary Figure 1**)  Click here for additional data file
Genes (683): AANAT ABCA13 ABCA3 ABCB11 ABCB7 ACACB ACKR2 ACOXL ACTRT3 ADCK5 ADGRB1 ADGRB3 ADH1C ADH5 ADORA2B ADRA2C AFF4 AGAP3 AGFG2 AGR2 AIFM3 AJAP1 AKR1E2 ALDH1A2 ALDH1L2 ALDH5A1 ALOX5 ALOX5AP AMBP AMHR2 ANAPC5 ANK2 ANKS6 ANO1 APC2 APLP2 APTX ARF1 ARF5 ARFGAP1 ARHGAP21 ARHGAP24 ARHGAP28 ARHGAP32 ARHGAP36 ARHGEF18 ARHGEF2 ARL17B ARL4D ASAP3 ASB4 ASCL2 ASCL4 ATF4 ATOH1 ATOX1 ATP13A1 ATP9A AVPR1B AXIN1 BAD BAIAP2 BARHL2 BCL10 BET1 BIN1 BLTP2 BPGM BRD7 BRD9 BRS3 BTBD7 BTF3L4 BTNL9 BUB1B C11orf24 C1S C5AR1 C5AR2 C7 CA1 CA4 CABP1 CACNA1B CALM3 CAMK1G CAPN2 CAPN9 CASP6 CASP9 CBFA2T2 CBLC CBX1 CCDC171 CCN2 CCNI CCNT1 CCR1 CCR9 CD14 CD1D CD80 CDC14B CDC34 CDC6 CDK10 CDK6 CEBPG CERK CES2 CFL2 CHRM1 CHRND CHST6 CKB CKMT2 CLDN1 CLINT1 CLK3 CLVS2 CNBD1 CNGA1 CNOT6 COL16A1 COL25A1 COPS5 CORO1B CORO2B CORO6 CPA6 CRAT CRIM1 CSMD3 CTLA4 CUL4A CUX2 CXCL2 CXCL3 CXCL8 CYP2D7 CYP2J2 CYP3A5 CYP51A1 DAPK3 DAZL DCT DDX4 DDX5 DDX56 DDX59 DECR1 DECR2 DENND3 DGKQ DHFR DHX29 DIPK1B DLG1 DLX1 DLX6 DMRT3 DOCK2 DPY30 DSC2 DSG2 DUSP1 DUSP18 DUSP23 DYRK3 DYRK4 ECM2 EGLN1 EIF4A1 EIF4A3 EIF5A2 ENDOG ENDOV ENG EPAS1 EPHB6 EPN2 ERCC8 ETV6 EXO1 EXOC2 F11R F13A1 FABP2 FANCA FANCM FARP2 FBXO8 FCRLA FEM1A FERD3L FFAR1 FGD5 FGF14 FGF4 FGFR4 FIG4 FKBP1A FMOD FOXD4L6 FOXO1 FOXO3 FRMD6 FRY FUS GAB1 GABPB1 GABRB3 GADD45A GALK2 GALR3 GATA6 GBX2 GIT1 GJA9 GJB4 GJB6 GJC3 GLRA3 GMFG GNAI1 GNAI2 GNG12 GORASP2 GOT2 GPR12 GPR162 GPR173 GPR22 GPR25 GPR3 GPR37 GPR39 GPR45 GPR62 GPR68 GPR84 GPRC5B GPSM1 GRID2 GRIK5 GRK5 GSTO1 GTF2IRD1 GTF2IRD2 GTPBP10 GTPBP8 GVQW3 H1-3 H1-6 H2BC15 H2BC5 HAND1 HAND2 HAVCR1 HDAC1 HDAC7 HDGFL2 HES3 HIC1 HIP1 HK3 HNF1B HNF4G HNRNPC HOMER2 HOXD11 HPCAL4 HPD HS3ST2 HS3ST3B1 HTR2B HTR3B HTR6 IFT22 IGSF11 IK IL17RA IL2RB INA ING3 INPP5D INSL4 ISY1-RAB43 ITGB2 ITIH1 ITSN1 JPH2 JUP KAT5 KAT6B KCNA1 KCNA7 KCNB1 KCNG4 KCNIP4 KCNJ11 KCNK1 KCNMB2 KCNN1 KCTD10 KCTD18 KDM4B KDM4C KERA KIF12 KIF19 KIF1A KIF20B KIF24 KIF3A KIR2DS4 KISS1R KLK10 KMT2B KMT2C KMT5A KMT5C KNL1 KPNB1 KTN1 KYAT3 L3MBTL4 LAMA5 LDHA LEO1 LILRA4 LMX1A LRG1 LRRC15 LY9 LYN MAGEA12 MAGEC2 MAGED1 MAL2 MAP2K5 MAP3K10 MAP4K1 MAP4K2 MAPK7 MAPK9 MARK1 MAS1 MAT1A MATN1 MBD3L1 MC4R MCOLN2 MDH2 MDM4 MED12L MED21 MED22 MED26 MED9 MEF2B MGAT1 MGMT MIB1 MICA MINK1 MLLT11 MMP2 MMP20 MRGPRX3 MS4A8 MSI2 MTHFR MTNR1A MUC4 MYCL MYF6 MYH11 MYH6 MYO3B NAA15 NAA20 NAT8 NCAN NCBP2 NCKIPSD NDN NDST4 NDUFA3 NET1 NFATC1 NFYA NGEF NKAIN4 NLRP3 NOS1 NPY2R NR1D1 NR3C2 NRK NRP2 NTN1 NTNG1 NUDT3 NUDT8 NXF1 OMD OPHN1 OPRD1 OR2G2 OR2T2 OR2T4 OTUB1 P2RY8 PACSIN2 PAK4 PALS1 PAQR8 PARP10 PARP16 PARP3 PARP6 PAX3 PAX7 PBX1 PCCA PDCD1 PDE11A PDE12 PDE3B PDE4C PDE5A PDGFRA PDHA1 PEMT PEX7 PFKFB2 PFKM PHACTR1 PHF10 PHF21A PHF21B PHF8 PHKG1 PIAS1 PIK3R3 PIK3R4 PIM1 PIP4P2 PIP5KL1 PKMYT1 PKP4 PLXNA4 PLXNB2 PLXNB3 POLA1 POLD2 POLDIP2 POLR2B PORCN POTEG PPEF2 PPM1D PPM1G PPP1R12B PPP3R2 PPP4C PRDM16 PRKCI PRKD2 PRMT1 PRSS12 PSG1 PSG8 PSIP1 PSMC5 PSMD12 PTGER2 PTGES PTGFRN PTGS2 PTK2 PTPDC1 PTPN1 PTPRZ1 QPCT RAB27A RAB27B RAB3GAP2 RAB43 RAB5A RAB6A RAB6D RAB8B RAB9B RABEP1 RABL3 RALGPS2 RASAL3 RASL10A RBBP8 RBFOX2 RBL2 RBM11 RBM15 RBM25 RBM46 RBM7 RBP1 RCAN1 RCOR1 RDH16 RDH8 RECQL REL RERG RET RFC1 RFC3 RGL4 RHOBTB1 RHOF RIPK4 RLBP1 RNF183 RNPS1 RORC RPL13 RPL7 RPP40 RPRD1A RPS27L RRAD RRM2B RUFY1 RUFY3 RUNX2 S100A1 S100A9 S1PR1 S1PR2 S1PR4 SATB1 SCMH1 SCN2B SCYL3 SDC4 SEMA3C SEMA7A SERPINA5 SERPINA7 SERPINB4 SERPINH1 SFMBT1 SFRP1 SFTPD SH2D2A SH2D4A SH3BP1 SH3RF1 SHB SHISA2 SIGLEC1 SIGLEC12 SIRT4 SKIC3 SKIC8 SLC23A2 SLC26A3 SLC2A1 SLC34A1 SLC35F3 SLC38A6 SLITRK1 SLN SLX4 SMARCD2 SMPD3 SNAI3 SNAPC4 SNRPF SNX31 SOAT1 SOCS1 SOCS3 SOX2 SP100 SPAG6 SPIB SPTLC3 SQLE SRR SRSF4 STAMBP STAMBPL1 STARD8 STK35 STK38L STKLD1 STOX1 STYXL1 SUCLG1 SYNJ1 SYNJ2 SYTL4 TAAR1 TAAR2 TAB2 TACR2 TAS1R1 TAS1R2 TBC1D22A TBK1 TBX1 TBX20 TBXT TCEAL1 TERF1 TESK2 TFDP2 TINF2 TJP1 TLR8 TM4SF4 TM7SF3 TM9SF2 TMEM11 TMEM207 TMEM63B TMUB1 TNFRSF1A TNFSF13 TNIP1 TNKS TNS2 TRA2A TRAK2 TREX1 TRIM51 TRPV3 TSC22D3 TSNARE1 TSPAN6 TSSK4 TST TTC7A TUBE1 UBASH3A UBE2D4 UBE2Q2 UBE2S UBL5 UBL7 UHRF2 USP25 VCP VEGFB VLDLR VSIG10 VWA1 WAS WDR19 WDR20 WDR46 WDR49 WDR86 WNK3 WNT4 WNT5A WNT6 XPA XRCC4 ZAP70 ZBTB20 ZBTB45 ZBTB47 ZBTB7A ZFHX3 ZKSCAN4 ZMYM2 ZMYND12 ZNF521 ZZZ3
